Paper: PMC7325914
Gene lists read by software from the paper's tables and supplementary files (Rummagene). Names were converted to human gene symbols, whatever the organism studied; row order is not kept.

Column: Data_Sheet_1.docx-0-gene
Caption: LC480 Instrument (Roche). The PCR primers (Generi-Biotech, Hradec Kralove, Czech Republic) are shown in **Supplementary Table 1**  Click here for additional data file
Genes (15): ACTC1, RYR2, CACNA1C, KCNJ2, ADRB3, MYH7, KCNJ4, GAPDH, NKX2-5, MYH6, ATP2A2, CACNA1D, KCNJ12, MYL2, GJA1
